Paper: PMC10847447 (part 2 of 4)
Gene lists read by software from the paper's tables and supplementary files (Rummagene). Names were converted to human gene symbols, whatever the organism studied; row order is not kept.

Column: 41598_2024_53422_MOESM4_ESM.xls-TCGA-TCGA_Log2FC_1_P_0_05
Genes (1913): TRIML2, CALB1, TNFSF18, NEURL3, MELTF, TFEC, DEGS1, MEFV, KLHDC7B, DPEP3, CGB7, PDE7A, RCOR2, C4orf51, NUAK1, SUN3, SPDYE2, ACTN1, RXFP1, AVPR1A, KRT85, IGSF23, APOC2, ADAMTS14, NEUROD2, GFY, LAX1, RFLNB, ZPLD1, LRRC8C, CXCR4, CAPN12, ZAN, CALHM6, TSGA10IP, OSCAR, GPR4, PLAC1, SLC43A2, WDR86, RDM1, SELL, LRFN4, CMTM3, HKDC1, PTK7, HEY1, GATA2, APCDD1L, BRICD5, DTL, ANKRD13B, SYT7, KRT71, PTH2R, COL4A2, PRTFDC1, SLC29A4, LHX3, TENM3, VGF, SPATA21, TNIP3, TBX2, TDO2, TRPA1, TK1, KRT9, HAVCR2, MAGEB6, SDC2, VOPP1, CDC20, PTPRN, EVA1B, H2AC16, LYG2, SNAI1, PCDHB9, PRTG, RAG1, PDZK1, CLCN2, HOXB8, CFHR4, GTSE1, ERVMER34-1, IFNL1, TINAG, SLC35G5, LTBP2, H1-5, HLX, TPTE2, ZIC2, GFPT2, PTPN7, CDH8, ALOXE3, SOHLH1, CTSV, AGRP, LAT, PTPRR, SLC17A9, CDH6, ANKRD63, PKHD1, LCE2D, PDXP, CELF5, IL24, CD83, BATF2, MTFR2, ALPP, SLC2A1, FOXE3, H4C2, NPIPB6, SLCO6A1, ENPEP, CHRNA9, CHST2, H2AC14, H3C11, TNFRSF12A, SLC8A2, PCSK9, PIPOX, HTR2C, PLPPR4, CHTF18, GUCY1A1, HOXA13, SLC7A8, SLC3A2, RASGRF1, FCGR3B, GRIN2D, CPA5, UNC13A, DSC1, LENEP, UCN2, NAT14, HOXD4, LCE1C, CTRB2, COL22A1, CHPF, H4C9, CENPN, ACTL6A, SARDH, DNAJC22, ASF1B, BEND6, COL24A1, BCL6B, CTSK, IL31, IGFL3, UNC5C, TCHH, MYO7B, UHRF1, EPYC, GBX2, TIMELESS, CXCL14, ERF, CLSPN, HOXD12, NR5A1, S1PR4, CPB2, TMEM92, TMCC2, LHB, SLC52A1, HOXC8, C12orf42, ISL2, LAMP5, CLEC7A, SYT1, MMP13, SP9, LILRB4, CAVIN3, PLOD3, H1-4, SNAP25, RAB32, PGLYRP2, HEPH, HOXB13, PLOD1, HOXB5, BST2, CENPA, TRIO, SIX3, CSDC2, PROC, LAMP3, GPR84, ADCY10, AZIN2, GPSM1, IFI35, EXT1, ACAN, CSPG4, TSKS, TAS2R38, SLAMF9, FGF8, CSF2, CDC6, CAGE1, HTR1F, BGLAP, PARVB, RSRC1, CACNA1C, P2RX1, IGFBP7, BIRC5, LMX1B, H1-3, UCHL1, GOLGA6L2, UAP1L1, LHFPL5, SCD5, MCHR2, GPR156, COL7A1, C6orf141, NREP, DYSF, WDR72, KNSTRN, RDH8, GPX8, HOXD1, COL6A1, ORC1, TBX18, LHX1, KNTC1, CAMK1G, SHOC1, SLC52A2, WDR54, LAMB1, IRX2, GGT1, SLC39A14, SYNGR4, NEMP1, LRRC69, MEX3B, PLXND1, PLXNA3, IGFBP1, TRIB3, FCRL5, RNASE2, PCDH12, TGFBI, STX1A, TRAF1, KLHL5, ADAMTS7, SLC30A3, FOLR3, PSMC3IP, CAPRIN2, FCGR1A, ETV5, ASCL5, PLAG1, LHX5, IBSP, APLP1, NRG1, MED12L, SLX1B, MEX3A, HTR1D, NEK2, AFAP1L2, FAM89A, HTRA4, ARTN, H4C14, AOAH, MTCL1, XCL1, SEMA3C, SNX10, CLMP, C2, HOXC11, TEDC2, OLFM2, PLVAP, FNDC11, H2BW2, NUDT11, SPRY4, JAK3, KIF4B, COL4A6, FIBCD1, JPH3, TGM2, GALNT18, CRISPLD2, EPHB2, BAG2, TRPC4, H4C5, RBP5, TXNRD1, HAVCR1, HAGHL, SH2D6, TCF15, CCRL2, SLAMF8, MCEMP1, PLD6, POU6F2, ERC2, MAGEA8, IFI44L, LAMB3, TLX2, TLX3, SOWAHD, SLC22A31, TAS2R31, PLXNB3, SELENOM, IL22RA2, ACTA2, SV2A, MIF, SPANXB1, TNFSF11, RUNX3, LGSN, SDK1, CNGB1, FTL, ARSI, DMP1, SLC24A2, ERMN, TGFB1I1, TEX11, TMC7, FADD, MXRA7, HOXC5, GPR150, MXRA8, ITGA4, STEAP1B, HES7, MMP16, SLC6A3, CAMKV, ALG3, AURKA, DPPA2, CLIC4, ADAMTS6, STARD6, EIF5A2, PSTPIP1, HSPG2, BICC1, HSPA12A, SYCP2, SLC2A3, EME1, GDF6, RTP3, ITGA2B, FOXL2NB, CPXM1, CLEC4D, BMP8A, ONECUT2, H3C12, CCL3, F2R, SFXN3, CDSN, HOXC4, DOC2A, PRRT2, TSHR, CDX2, SEMA6D, SPZ1, NOTO, SSTR2, DAND5, CDK6, NLRP7, TTC7B, CLSTN3, P3H2, DZIP1L, KIF4A, PIP5KL1, FBXO41, CABP1, GPER1, EMILIN2, MMP19, HIP1, PGGHG, ADAM19, COL1A1, MEI1, H2BC17, ECEL1, GAP43, RBM46, PLEK2, CXCL5, IL2RG, CCDC3, USB1, TAP1, AURKB, E2F7, H2BC12, THEMIS2, KRTAP11-1, PTP4A3, MYL7, ITPKA, LTA, TDRD5, MAD2L2, AKR1E2, HECW1, C4orf50, SERPINA1, SYCE3, CRYBA2, MMP7, PRAME, SLC9A5, TRIM46, PMEPA1, F2, TWIST1, COL8A1, RAD51AP1, TMEM97, KRTAP19-1, DNAH17, CSMD2, TBXA2R, FOXD2, LIF, ADAMTS16, PKMYT1, BLM, DLX1, GLIPR1, ERVV-2, DNAH14, GALNS, GLS, IFIT3, RAB3B, PDX1, MFHAS1, EPCAM, DNM1, C2orf81, SLC44A1, SPINK6, PILRA, CHSY3, COL23A1, EMP3, RHBDL1, SMIM24, GPNMB, RASGRF2, FCRL3, ELOVL2, GLIS2, SCN2A, SERPINE1, KIAA1210, CGB5, CACNA1B, SPSB4, ITGA3, DPYSL4, RTN4R, ITGA1, E2F1, PDGFB, HK3, CCNE1, TRPC6, SHISAL2A, IFI30, HSF2BP, ENAH, HMSD, ENO2, YJEFN3, GPR158, AKAP5, VAX2, CLDN18, DLX5, ADAM8, LRP12, TLR6, ISYNA1, MAST1, DISP2, ITM2C, MYO10, CATSPERQ, COL16A1, PTGFRN, HAS1, ECE2, NRXN2, HAPLN2, LARP6, IGF2BP2, MYBPC3, TREML4, C1QL1, HSD17B3, DNAJC6, IL7R, BCL2A1, TNC, ASTN2, ST8SIA2, LAIR2, TMEM52B, CD80, SLC5A5, CGB8, ISG15, KLHL6, GPR19, EPHX4, CABYR, PDE3A, GMPS, SNAI2, TEX15, CYP27B1, TAS2R20, FPR2, APP, PDPN, CLEC6A, CHST11, PLEKHG4B, CNPY4, PAEP, RAD54L, OR1F1, SLC1A4, CDC45, FMNL3, DGKG, DDX11, PRR5L, PNMA8B, MYO1B, APOBEC3H, LRRC55, EN1, ZBTB32, SGIP1, LAMC2, GRK3, CNTNAP1, DZIP1, F2RL3, ADGRL3, MAGEA4, RAB34, OSM, MSC, SLC19A1, PRR5-ARHGAP8, FMNL2, SOX11, COL2A1, ALX1, CHRNA6, KCNJ8, MEST, EFNB1, CDH24, C19orf84, ST8SIA1, EVA1A, COL18A1, CASP5, H2AC11, AMIGO2, TNFRSF18, EXD1, DPEP1, SNAPC1, SEL1L3, H2AC13, KCNMB3, ORM1, ERFE, VPS37D, GALNT6, PCBP3, MME, HSP90B1, SPATC1, MAPK12, PLPP4, LARGE2, RCN3, CCR10, MPP4, CLEC1B, MT1F, KCNJ4, TMEM163, TEAD2, DCLK3, DUSP9, SPOCD1, PLPPR5, DDIT3, UBE2S, CSF3R, MICAL2, HLTF, ESPNL, TP53I13, CDT1, RSPH6A, TNNI3, POPDC3, SYDE1, SEC14L4, FOXS1, TREM2, IL11, PAX3, HEYL, IFIT1, EN2, VTN, AMZ1, CCR8, GUCY1B1, OR6C2, PDCD1LG2, MMP3, TROAP, SERPINA10, FSTL3, DRC9, IGFBPL1, SDK2, PARVG, ISLR2, ALKBH6, ASIC4, REG1A, HERC5, DISP3, TSPAN18, TPBGL, SERPINA12, MGAT5B, CCNP, ZIC1, RENBP, SSTR3, PLEKHO1, OLR1, GAA, CAPN11, PLXNA1, CXCL11, COL10A1, NR2E1, NPNT, CHIT1, ADAMTSL2, CDYL2, WDR53, HBQ1, INHBB, IL36G, HNF1A, KIF12, PLA2G2D, ICAM1, PRAP1, GTSF1L, NRM, NLRC5, ZP4, H2BC15, PRSS53, PDIA5, KCNE4, MCM7, MC1R, HHIPL2, GNGT1, CDX1, RNASE10, BPIFC, MAP4K2, XKR9, MEF2B, LUM, DSG2, PSG6, ZNF80, ARPC1B, DNLZ, ITGAD, FAP, TM6SF2, IL4I1, GATA3, SFMBT2, ONECUT3, RGS4, PPEF1, ZNF707, PYCR1, CHST7, FKBP9, GBP5, NTMT2, L1TD1, TEX22, ATOH7, RAC3, ANO7, MORN3, SPAG4, CDCA3, RHEX, SLC29A1, ENPP7, CHRM3, ZNF281, CEBPE, H3C13, CRYBB3, CCL11, GZMB, RNF175, FCAR, HES6, SPP1, EPB41L4B, HOXC13, CXCL8, NOTUM, ENG, DRAXIN, TMEM200A, RETNLB, SPIN2A, TRPM2, TSSK3, H1-6, FSD1, MARCKSL1, RFC4, IFNL3, IFI44, HOMER3, ORAI2, AP3M2, CPA2, OR7A5, TNFRSF10C, MOGAT3, DACT1, TUSC3, P4HA3, BCHE, ATAD2, RIPOR3, KIF7, SMYD3, CALU, H2BC18, LCE2A, CCDC38, ITPRID2, DSCC1, LSAMP, DPF1, APELA, HOXD10, MOV10L1, MMP20, COL3A1, SALL4, ATP6V0D2, GABBR1, BCAN, NXPH1, ATP2C1, MAGEL2, LRFN1, NEUROG2, RBFOX3, CALD1, TMEM130, SHOX2, TFAP2E, H3C8, RNFT2, ASIP, MMP2, TTC24, PPP2R2B, ZFP92, CCNA1, FTH1, CATSPER1, CNTN5, RFPL3, CPNE7, SPARC, CDH3, SOST, LINGO1, CBX2, TMEM114, KISS1R, COL4A1, CTSZ, SPAG5, DNAH8, CHODL, POU3F2, RSAD2, POU2F2, ODAPH, FOXF2, CT45A10, MSX1, HNF4A, IFIT2, RFX8, LIN28B, ACP5, PABPC1L, PDGFA, CORO6, ECT2, ERVV-1, CKS2, CIP2A, HSD17B14, LGR5, MAGEA10, TMEM151B, KCNAB2, FOXL1, SPC24, CPN1, ACTL8, APLNR, TOP1MT, GPR141, KMO, C11orf24, MUC3A, LAYN, RAB42, SLC4A1, TRIM9, ALPK2, SYT3, PLAU, PNMA6A, KRT16, SPDYC, LYPD8, TTYH2, TOX, NUF2, OR51E1, TGFB1, TNFRSF8, CNGB3, PPP1R18, GUCA1C, HMX2, PPFIA1, GIPC3, KIF2C, ROR2, OR6C70, LCE6A, MMP1, MAGEA9, MFAP2, ASNS, LRCH2, STRA8, SULF1, ATP8B3, FKBP10, FCN3, ITGA5, APLN, PGLYRP1, CCDC102B, CDC25B, TYRP1, HPCA, KIAA1755, CD200, NUTM2F, TERT, TRPC3, CSGALNACT2, MICB, C1QTNF1, SIRPB1, DCBLD1, AQP9, SLC2A6, EXOC3L4, P2RX5, FST, ALX4, SPRED3, TMEM270, CA9, MCAM, CHST1, KRT82, ZNF280A, UROC1, IQCJ-SCHIP1, SLC2A14, SYNDIG1, ADGRF5, ADAMTS4, LTB, GPR132, PCED1B, HLA-C, INSYN2B, COL5A2, EOMES, CHN1, FLT1, FCGR3A, EPOP, LY6K, FOXD4L1, B4GALNT3, WIPF1, MFGE8, FOXP3, SPHK1, CCL25, FCER1G, PAG1, GIP, CCN6, BTBD16, VCX3A, MAGEA6, INF2, MSH5, ULBP1, TMSB10, TMEM150B, ATP8A2, TTC9B, INSRR, FOXM1, SERPINH1, COL4A5, MYO5A, ARSJ, CD72, ACVR1C, SLC39A4, NETO1, WNT2, DCHS1, AKR1B1, LOC102724197, MYLK, XRCC2, CTXN1, HJURP, KRTAP1-5, MCHR1, SP8, GGT5, TSPAN10, HOXA7, HOXA10, TTYH3, RYR2, NKD2, DGKI, HOXB6, ADAMTS12, COL6A3, SLC9A7, MAP1B, GJC1, SH2B3, PNPLA3, MYH10, CCL7, LAG3, LHX2, LMTK1, IRX4, ZNF114, SLC4A3, GUCA1A, GOLIM4, YDJC, THBS2, MATN3, COL11A1, RXFP3, MS4A15, C5AR1, MAFA, DOCK11, SH2D4B, NT5DC4, POTEF, HOXC12, PHLDB2, ADAM12, IL40, LCE2B, BRSK1, TMEM132A, PALM3, TBC1D26, PRCD, H2AC12, ETS1, TRAM2, PTGES3L-AARSD1, POLR2H, CILP2, SCN8A, RMI2, SLC5A10, FSIP2, F2RL2, IGFL4, TNFAIP3, NXPE3, BNIP3, NOL4L, FSCN1, IL21R, RFPL2, CXCL13, SGPP1, LIMD2, NKX2-5, ZCCHC18, SELENOV, CLEC12A, ANPEP, TMEM74B, SOHLH2, C2CD4C, ASPN, TSBP1, ANXA13, NKX6-1, CCDC8, STPG3, LBH, AIM2, P3H3, CD70, MIXL1, LAMC1, COL26A1, KCNMB4, IGDCC3, ST3GAL2, INHA, MET, PPP4R4, PACSIN1, CXCL9, PCYT1B, HOXC6, TPX2, CST1, TRPV2, PDE6G, NLRP11, PDZD7, FLRT2, APBA2, PCDHGC5, TMEFF1, KCTD19, NKPD1, SLC1A6, CBS, P4HA1, NPTX2, ICAM5, OXT, IFI6, GABRD, NTM, CRYGS, PXDN, CACNG7, BEND4, ZAP70, EID2B, IGFL2, SLC11A1, RECQL4, GARIN1B, STC1, WDHD1, GSC, PTGDR, THY1, TGFB3, SPINK1, APMAP, PTHLH, GBP7, TFRC, NRCAM, BRDT, RAC2, ANO1, MEIS3, EDIL3, KCNG3, MCIDAS, TGFBR3L, MCM2, SH2D5, CBX8, POSTN, COL6A2, PRR16, GINS1, HOXB9, LRP8, NLRP10, SNCB, MNX1, EXO1, TMEM200B, STARD4, APOA1, TMEM184B, GPR149, TP63, CCDC24, JAKMIP2, TMSB15A, TNFRSF4, COL27A1, CPT1B, KREMEN2, TMEM235, PTX4, SLC7A7, C19orf81, CDH11, JCAD, HPCAL1, ADAM23, PLBD2, FOXI3, GNA12, SLC7A5, GABBR2, BIRC7, HLA-A, MMP10, DNAJB11, SEZ6L2, APOA2, NRIP3, PLCB1, FGFR4, CMSS1, SULT1C2, TTBK1, ZNF469, CHI3L1, SLC6A13, CCSAP, GLI1, PDIA4, CD300E, TPBG, ACOD1, TENM2, SLC9C1, PAQR4, CTLA4, CD248, MAGEA3, ACOT7, DMRT1, PSMB9, PI15, PRRX1, FADS1, AADACL3, TDRP, FOXH1, RUMY4, NPSR1, ESM1, FADS2, HTRA3, PIMREG, MPP3, IGFBP3, PLA2G7, TBPL2, THSD1, LILRA6, C12orf75, H4C12, TOX2, ELFN1, SYT5, BBC3, EMID1, ZC3H12D, H2BW1, GRK7, SLC6A7, DYNC1I1, CHRD, TDRD6, ADGRD2, STC2, CREB3L3, SCG5, CREG2, PCOLCE, SMOX, CALHM5, KCNC3, TM4SF19, TIGIT, C11orf87, SHANK1, SCT, GSDME, CLEC11A, MEIOSIN, TCHHL1, PCDH17, KCNJ10, CYSLTR2, RGS20, STRA6, MAP3K21, ANKLE1, MCM5, NID1, ITGA6, EMX1, P3H1, GRAP, PRDM13, ADGRE1, BRSK2, HLA-F, TNFSF4, BICD1, DIPK1A, EXOC3L2, CLEC17A, MIOX, POGLUT2, EPSTI1, SPRR2G, KIAA0040, HOXD9, GTSF1, TSPEAR, SEMA5B, AKT3, MMP14, ADAMTS20, PROCR, GPC2, HOXD13, TCF24, RELB, MAPK8IP2, B3GAT3, DRD4, SCARF2, HLA-DOB, SH2D2A, PDIA2, EMILIN1, MMD, SSC4D, TONSL, SERPINA9, PTGIR, STK31, MSX2, ID3, SIGLEC12, GNG8, MS4A14, SOX12, IFNL2, DNASE1L2, SLC12A5, PRR9, FLNA, CFAP251, GAREM2, MYBL2, PRKCG, CACNA1H, SLC20A1, LOX, HOXA11, AMDHD1, VEGFA, ABL2, RIMS2, CCDC87, APOBEC3B, MALRD1, BFSP1, CLMB, LRRN4, NECAB2, TSPAN9, NGF, GOLGA8B, MYO7A, CPN2, BTNL8, GABRR2, TNS3, SMAD6, MB21D2, PAX5, SLC6A12, FNDC3B, DKKL1, ITGA11, ADAMTS2, GASK1B, LOXL3, RIPPLY2, NDE1, FRMD5, KRT75, TREML2, TAGLN, ELOVL3, NFE2, PLK1, KCNK9, PDGFRB, VCX, ISLR, LHFPL2, IL18BP, LY6E, ANGPT2, PCSK1, COPZ2, PNPLA1, INHBE, CCL5, CLEC12B, SLC5A12, DCSTAMP, CCNI2, KRT6B, GPR50, ICOS, B4GALNT1, SCARB1, KCNF1, OLFML2B, EGFLAM, OASL, HPRT1, ITGB2, H2AC8, RAI14, CHST13, PTCRA, ADGRE2, CACNG8, FAM167B, MEPE, GCK, DLX2, ZNF697, MAGEA11, MRGBP, ADA, TNN, JAG2, MAGEA1, CHCT1, CCR3, ALDH1L2, TRIM67, GREM1, HOXB7, HAP1, BTN1A1, AGRN, AXDND1, NOX4, HTR3E, COLEC11, ABCD1, TMEM158, XPR1, OCIAD2, FEZ1, GPR176, CSAG1, CARMIL2, SAP25, CLEC4E, QSOX2, LCE1F, CDCA8, SEMA7A, NXPH4, PDLIM7, IKBIP, AMH, DLX4, GLIS1, YEATS2, TLL2, MLF1, RBP1, COTL1, FGF5, KIF18B, ANKRD33, COL9A2, SDS, HHEX, ADGRB2, SAGE1, GALNT2, LRRC15, CDC42EP3, ADTRP, NAT8, GPR161, FOXC2, BEX3, BOP1, AUNIP, CETP, LAMA4, CD300LF, RASD2, RHEBL1, FGF19, VIL1, NMB, PIF1, CD320, DRAM1, SHISA2, AFF2, COL5A3, RASL11B, FBXL6, IL32, COXFA4L2, SLC22A11, RFLNA, OBP2A, BTG4, FANCB, GINS2, MUC17, RAD54B, DLL4, SCRN1, C1S, LFNG, PBX4, C8orf44-SGK3, PARP12, PKLR, TINAGL1, KHDC1L, ADRA1D, TNFRSF9, PSORS1C1, DACT3, WNT8B, GRAMD1A, PLA2G2F, CAV1, SIGLEC15, FNDC1, IL1RAPL2, RTKN, P2RX4, SIRPB2, KCNH3, SPACDR, CA5A, DLGAP3, KHDC1, APOE, C18orf54, DNMT3B, SLC35F4, RFTN1, ADGRB1, KRT17, GPRIN1, LHX9, MAGEB2, LIPG, C5orf58, ITGAX, HSD17B6, RTBDN, HOXC9, CCDC150, KPNA2, DCBLD2, TMC8, FOXL2, ROS1, NKX3-2, SLCO1A2, AQP10, SLCO1B3, DLEU7, BASP1, TEX19, SLC26A6, PCSK1N, STAT4, LCE1B, ANKRD34B, KRT81, LRRC3, PFN2, ETV3L, LTBP1, HOXD11, LIN7A, VAX1, PRR11, BNIP5, LRRC4B, INHBA, SAMD14, KIRREL1, DHRS2, FCGR2A, GJB7, TRPV3, LYG1, ATP1B3, CERCAM, NDC80, KPLCE, NTRK1, NRSN2, KIF26B, C11orf86, DMBX1, KIF17, A1BG, TMEM119, CDHR2, KCNJ6, NFKBIE, KIFC2, SLC5A11, LBX2, LPCAT1, NELL2, NETO2, BCAS4, GALNT9, DLX6, CEND1, BID, PSMD2, LRRC75B, B3GNT4, NID2, LCE2C, MMP11, WT1, CASK, FBXO43, ZIC3, ITGAM, SEMA4F, SMS, KRT74, TMEM45A, LURAP1L, CASP14, DLL3, TNFAIP6, SCUBE3, SAMSN1, HAMP, MSI1, TMSB15B, FADS3, CMTM2, ABCC2, IFNG, FCHO1, CD27, SHCBP1, TMEM278, TET1, MTBP, ONECUT1, FBN2, H2BC14, TMEM26, SLC12A8, CCDC88A, FZD2, DOK3, CDK4, H3C10, PLAUR, OXCT2, H3C2, PPT1, ITGAV, COL12A1, TMEM151A, CENPF, NANOS3, LCE1A, ADRB3, MCM10, EPO, MUC12, CD276, GJA1, ARHGEF25, ST6GALNAC5, TMEM204, HTRA1, KRTAP5-1, C1QTNF6, NPBWR1, MMP17, SLC25A36, CENPO, SMIM43, BGN, DHCR7, ORC6, SSX1, KRTAP4-1, GAST, VCAN, LAMA1, PRAC2, TRIM15, B4GALNT4, ZBP1, IGSF9, PRND, UBE2C, LAMA3, PKN1, MAGEB17, SMTN, GNLY, CLDN14, CDK14, PAPPA2, TSPAN16, CD19, ITGB4, TREM1, CNTNAP5, NCAPH, HOXC10, PIANP, CKS1B, ABCA12, GRIA3, RPL39L, NPW, SPANXC, ANTXR1, TYMP, OR11H4, CCN4, GRM4, HAPLN1, AEBP1, RDH16, SYNGR3, KIF3C, MSANTD3, HOXD8, DDHD1, CXCL10, PNCK, MMP9, FGD6, ZDHHC19, CTSL, LRRTM2, COL1A2, ZIC5, DUSP14, TWIST2, ZIC4, CAMK2N2, DSCAM, RAD51, PRELID3A, ALPG, DERL3, TYMS, P3H4, SHD, TBX4, LIMK1, LGALS1, LOXL2, PILRB, HMGA2, LCTL, GALNT10, FOXRED2, TRIP13, CIB2, FEN1, DYNLT2, TEX29, OTOA, FPR3, H2BC13, SYT14, MTHFD2, BMF, VAV2, KRT14, SHISA7, SUGCT, FOXD3, FTCD, CEP55, LYPD4, SYCP2L, PLSCR2, MAGEA12, LILRB1, UCN, C20orf144, MARVELD1, KLF7, MSN, ADAMDEC1, LILRA5, MLLT11, SPINDOC, DAZL, COL15A1, CCDC154, CDR2L, MMP12, RASGEF1A, IL2RA, HLA-G, SP140, IMPDH1, CCNB2, GUCY1A2, CEACAM19, AIRE, FBLIM1, OR51E2, ODC1, KDELR3, APOC1, SMC1B, DMRTA2, MAGEC2, STAT1, GRIN3B, SOCS1, KCNAB3, ARSL, LILRB2, HHIPL1, DTX3, GPX7, TMEM145, HAS3, C1QL4, COLGALT1, FJX1, CHRM5, KLF17, PGF, KIF14, FN1, ASPHD1, ADD2, ANKS4B, IFI27, H2AC17, PIM2, FEZF1, ARHGAP4, HLA-B, IGF2BP1, NLGN2, SLC16A1, LTO1, SCAMP5, GAL, TMPRSS15, LAPTM4B, COL5A1, CTHRC1, NICOL1, CELSR3, OR2B6, PADI4, KCNN1, UBE2T, OIT3, NPHS1, CYGB, DEPDC1B, DNAJC5B, KLF12, MMP8, COL13A1, CLDN6, CDCA5, FGA, SLCO1B1, MSR1, LYPD1, SLC15A3, PNPLA5, GFI1, ACP4

Column: 41598_2024_53422_MOESM5_ESM.xls-RNA-seq-RNA-seq_log2FC_1_P_0_001
Genes (626): RUFY2, CEP55, ANKRD12, TIGD7, ZNF267, ANLN, LCORL, C3orf80, FGF2, THAP9, SNX16, ZNF480, ZNF721, NOP58, TBC1D15, ZNF804A, ARHGAP24, TPR, ELMOD2, CYB5R4, SKIC3, SMC3, GIN1, BDP1, NRIP1, KRR1, SUZ12, PCM1, CCDC186, BIRC3, PUS7L, EID3, RPL36A-HNRNPH2, SHLD2, GOLGA6L4, CCDC77, DLGAP5, CCPG1, TARS3, DHX29, RPF2, ITGB3BP, KIF3A, CNTLN, MIER3, NPIPB12, CIITA, HSPA13, EEF1E1, SUCO, RPAP3, DZIP3, GKAP1, NUDT12, RPGR, CLK4, CENPK, CNTRL, SMC6, ASPM, ZNF224, CCDC174, TMF1, NEK1, ZNF10, ODF2L, HMGB1, CARNMT1, TNFRSF13C, CDC5L, NUCB2, PIK3R2, GTF2F2, ZNF431, PPIG, ZCCHC10, LARP7, HMGN5, ZBTB41, SYNJ2BP-COX16, TRIM59, ZNF92, CUL5, ZFP30, LIG4, THUMPD2, ZNF761, BOD1L1, GOLGA8A, CHORDC1, STOX1, ZNF680, CLGN, NEK7, RWDD3, ZNF483, ZNF277, ZNF519, SRSF11, GPRC5D, FAS, P2RY11, BAZ2B, SLTM, GOLGB1, USP16, ZNF888, CIBAR1, SLC25A36, MARCHF1, TBC1D8B, CLHC1, NAE1, LXN, CEP19, ZNF233, TMEM123, TMEM238, SP3, STC1, WASHC4, MUC16, SNX10, RAD50, NT5C3A, CENPQ, PCF11, PHIP, ZC3H15, MANEA, FOXN2, ANKRD36B, RASSF9, POLR3G, AKAP7, IQCK, ATP5MF-PTCD1, CYP3A5, TTLL7, ZNF182, CCDC112, APC, FAM229A, TRIM23, ORC3, ZNF302, HMMR, SLC35A1, MCTP1, MYBL1, NPR3, CENPF, ESCO1, OGFRL1, PIGK, CEP85L, FAIM, LOC102724560, REV3L, NSRP1, NAPB, SUCLA2, CASP8AP2, GTPBP10, CCNE2, FAM76B, EEF1AKMT2, ZNF195, GBP3, CLIP1, CWC22, VRK2, NPHP1, PNISR, SLC4A8, SPDL1, GALNT13, SMC2, CCDC25, SEPTIN7, SMC4, MPHOSPH8, MAP2, ZNF254, GMFB, SLFN12L, TCEAL9, PRIMPOL, KIF14, AK6, NUF2, RBM34, DCPH1, STXBP3, ESF1, ANGPT1, CIP2A, KCNMB2, NFYB, ZNF395, TTN, CFAP44, CLEC2B, PZP, ZNF670, CEBPZ, FAM133B, CCDC15, CDK1, DTWD1, STRBP, RPAP2, ZNF33B, PCMTD1, SULT1B1, RGPD8, CCDC126, ZNF782, LEPR, MBNL2, UBE2V2, EMC2, EPGN, YAF2, ZNF146, YY2, PIBF1, UACA, WDR89, NAT1, BTBD1, DEMA1, CEP63, KLRC2, SENP7, FAM171B, NEDD1, ZNF567, TATDN1, ARID4A, NDUFA5, RESF1, KTN1, ZNF23, LRRC58, SLK, C21orf91, ZNF367, ZNF506, ECHDC1, SSB, FANCB, SAMD9, MYSM1, SLC2A13, ZNF638, RSRC1, PHF20L1, VAMP4, GSDMB, KIF21A, ZNF234, PPIL4, KIAA1586, PMAIP1, MAB21L3, SGO2, LCA5, SNX4, SECISBP2L, ZNF564, ZRANB3, ARID4B, SEMA3D, BORA, FAM227B, USO1, SLF1, DDX60, ISL1, NPIPB11, PPP4R2, ZNF354A, LGSN, CCDC88A, RB1CC1, SREK1, TRMT13, COL5A2, CEP120, WBP4, TEX9, ALKBH8, ESCO2, ANKRD29, DYNLT3, THAP5, ZNF28, TRIQK, PFDN4, SLC35A3, MED7, DPM1, CASD1, ZNF283, MAP3K7, VGLL3, THOC2, NRG4, ZNF441, CCDC138, C2orf76, ZNF678, POLK, MNS1, TMEM126A, ARHGAP29, ZNG1F, PIGA, VBP1, ATAD5, AKT3, ZNF514, SMC5, MASP2, ZEB1, IPMK, LOC102724428, RMI1, USP49, U2SURP, C6orf120, PHF3, ARL13B, TWF1, SRBD1, NSUN6, CHURC1-FNTB, EPC2, FER, MZT1, SMARCA1, CEP135, ZNF566, HOOK1, FBXO5, RBAK, GCA, METTL18, YES1, CEP83, NIN, TLK1, TXNDC9, RLIG1, MIX23, NEMF, ING3, PSIP1, ACER3, RSF1, CEP126, TRIP11, CENPU, DDR2, ROCK1, PNN, LRRIQ1, SLC41A2, PIERCE2, TRMT10C, KNL1, LUM, ANXA1, DDIAS, ZHX1, SREK1IP1, ST3GAL6, GCC2, NKAP, LPAR1, MOB4, NAIP, DEK, ZUP1, SHLD3, TOP2B, TBK1, KIF5B, SMARCA5, IFI44, IFT74, LIN9, SELENOP, ABHD16B, GPR180, LUC7L3, THAP1, HECTD2, RUNX2, AKAP9, SLC25A24, IGFL4, LYPLAL1, DNTTIP2, MINDY2, CENPE, ADAT2, CD2AP, TTC33, LRRC40, GPM6B, TANK, ISM1, ZNF260, ACTR6, TTK, ANKRD18B, ARL5A, SMIM15, KIF15, FAM111B, IFT80, SGCE, KIF18A, COMMD3-BMI1, PCDH9, NIPAL1, EID2, OR5AS1, ING2, NMI, RIF1, ZNF181, SLCO1B3-SLCO1B7, CFAP210, SRFBP1, VPS50, EIF5B, N4BP2L2, ANKRD26, LACC1, MTIF3, SH3YL1, ERVW-1, HLTF, CENPC, USP15, CAVIN2, ZNF25, SCFD1, OTUD6B, MORC3, PIK3C2A, TBC1D3B, ETAA1, CHD1, ECM2, ZNF292, BIRC2, STAG2, HMGB2, PRPF40A, ATRX, MYH3, CIRSR, CEP162, ZC3H6, CCDC66, RRP15, RPGRIP1L, DCAF13, LIPT1, MARCOL, FGFR1OP2, CEP290, ABCA10, SGMS2, KIF20B, ZNF765, XRCC4, ZNF624, DCUN1D1, ATF1, ZNF613, OFD1, TMEM161B, DNAJB14, CATSPER2, RECQL, THAP2, ZNF654, CBX3, C1QL3, ATXN3, MIPOL1, CTAGE4, LYSMD3, TMTC3, COMMD8, CHD9, SCOC, ZC2HC1A, DCUN1D4, KRCC1, HOXA9, ZCWPW2, IFIH1, PABPC4L, TRNT1, GOLGA4, NOL8, CCDC82, ABCC9, ARL14EP, IL7, CCDC121, DNAJC25, HTATSF1, FAM169A, EFCAB7, TNFSF10, CFH, PYGO1, IFT81, POC1B-GALNT4, ZNF644, BCLAF3, DIPK2A, MCOLN3, PNRC2, ZNF571, TBC1D32, XAF1, PYROXD1, ZNG1B, THOC1, SPOPL, RGPD3, UPF2, HTD2, NEDD4, TMEM170B, SASS6, SPATA17, MNAT1, CHIC1, ELK3, ZNF823, DNAAF4, ZNF112, ABCA5, AGAP6, ZNF180, ZNF33A, LAMTOR3, CEP295, PMS1, SFR1, STON1, MOB1B, CCDC18, HAT1, ZNF419, UGGT2, TNFAIP8, PAXBP1, PRP4K, FAR1, CCDC150, MIS18BP1, ESR1, CWC27, NSA2, WDHD1, DNAJB4, UPF3B, ZNF799, FCHO2, MPHOSPH10, FSIP2, ZBTB20, PIK3CA, PLK4, BTBD8, ZRSR2, BLZF1, IFT88, NADK2, PLCE1, RAB23, SVIP, COPS2, PDCD10, GOLGA8K, ZNF518A, UBL3, UFM1, ZRANB2, KPNA5, PLEKHH2, DNAJC2, UBLCP1, ZNF26, AMN1, GULP1, RASSF8, JMJD1C, SPDYE6, BBOF1, TMEM106B, ODR4, N4BP2, EEA1, BCLAF1, ANKRD36, SAP30, ZNF300, ERGIC2, EXOC5, BRCA2, ECT2, UFL1, SMIM30, LRRCC1, EIF3E

Column: 41598_2024_53422_MOESM5_ESM.xls-RNA-seq-Unnamed_1
Genes (626): ANKRD36, RESF1, SREK1, SNX10, LRRC40, ZNF224, DNAJB4, SUCLA2, CASP8AP2, CD2AP, ANXA1, CIRSR, CEP55, PLK4, WBP4, ZNF804A, GPR180, ZNF395, ZRANB2, SMIM15, TMEM126A, KIF14, NAE1, DIPK2A, POLK, ZC3H15, BCLAF1, C1QL3, MOB4, CLGN, TTC33, CHORDC1, EFCAB7, CCDC88A, HTATSF1, CEP135, SHLD2, EEF1AKMT2, PRIMPOL, LAMTOR3, RAD50, ZNF519, CENPC, OTUD6B, ZNF567, ABHD16B, COMMD3-BMI1, FAM76B, GOLGA4, GMFB, ISL1, SULT1B1, KCNMB2, SASS6, CCDC112, DEK, STAG2, ZNF654, FGF2, U2SURP, RGPD3, ARL14EP, PUS7L, CAVIN2, SPOPL, ESF1, CEP162, ATAD5, THAP2, BORA, NAT1, ZBTB41, MNS1, MARCOL, RAB23, XAF1, ECT2, MUC16, PCM1, RB1CC1, CENPK, THOC1, FAS, ETAA1, JMJD1C, ARID4B, ZNF181, IQCK, CWC27, ZNF483, WASHC4, ZNF254, SLC25A24, SRSF11, HOOK1, TBC1D15, KIF18A, EPGN, UGGT2, MZT1, CIP2A, SLC4A8, ODF2L, DNAJC2, PCDH9, DHX29, ZNF678, STON1, ARHGAP24, ATXN3, UFM1, UBL3, NSA2, MAP3K7, PPIG, PIK3R2, CLHC1, PMAIP1, ERGIC2, CCDC174, MYBL1, P2RY11, NEDD4, BIRC3, HMMR, FBXO5, ZNF112, AMN1, UPF3B, ZNF888, KRR1, VRK2, ZEB1, ECM2, ANKRD12, ECHDC1, MINDY2, CENPE, ESCO2, DCUN1D1, TTLL7, NIPAL1, ZNF419, TMEM170B, TATDN1, ZHX1, NEDD1, ZNF146, SVIP, FCHO2, POC1B-GALNT4, DCAF13, LPAR1, LYSMD3, LIPT1, SMARCA5, KTN1, IFT74, STRBP, CCDC186, CEP120, SPDL1, LRRCC1, COL5A2, PIBF1, MANEA, RUNX2, DNAJC25, ZNF765, MOB1B, MNAT1, MPHOSPH10, FAR1, KIAA1586, ZNF195, KIF3A, GPRC5D, NSUN6, ZNF302, ZRSR2, ZNF518A, KLRC2, BIRC2, SMC3, SNX4, LYPLAL1, PFDN4, LARP7, TMTC3, CCDC25, IPMK, LIN9, TRIQK, PRP4K, CDC5L, OR5AS1, SEMA3D, LXN, CHD9, ISM1, WDR89, SLCO1B3-SLCO1B7, ZNF25, FSIP2, PIERCE2, MIX23, MASP2, FAM171B, BTBD1, CENPQ, ELMOD2, ING3, ZNF367, CCDC126, RSF1, NSRP1, RPF2, GPM6B, ZNF33B, ERVW-1, NUCB2, TMEM123, RPGRIP1L, N4BP2L2, LRRIQ1, SMC2, ZNF680, HOXA9, SRFBP1, POLR3G, CLK4, ST3GAL6, AKAP7, SLC2A13, OFD1, DNAJB14, ELK3, KIF20B, ING2, NOP58, RLIG1, RPAP2, ABCC9, SMC4, TRNT1, ZNF624, ZNF799, YY2, TBCE, TBC1D8B, ADAT2, NIN, ODR4, EEF1E1, CCDC82, ZNF277, CYP3A5, PHF3, ZNF480, FOXN2, CEP85L, UBE2V2, SPDYE6, ZNF10, ZC2HC1A, ZNF670, SLC25A36, RASSF8, TPR, CHD1, KIF21A, TRMT13, KIF15, TTK, BOD1L1, CCDC121, GCA, KRCC1, PIGA, MIER3, PPP4R2, CCNE2, RGPD8, CHIC1, SREK1IP1, UACA, RBM34, EPC2, SECISBP2L, BAZ2B, METTL18, NAIP, COMMD8, HTD2, LUC7L3, PIK3CA, CIITA, TXNDC9, ZC3H6, GTF2F2, CEP83, MTIF3, MCTP1, CENPF, ZNF260, TCEAL9, RECQL, STXBP3, NDUFA5, NMI, ARL13B, EID2, GBP3, ARL5A, SEPTIN7, PDCD10, SUZ12, FAIM, TLK1, ZNF506, GIN1, GTPBP10, FAM133B, HSPA13, ZNF638, NAPB, STOX1, VPS50, ROCK1, MED7, CYB5R4, YAF2, TMEM161B, FAM111B, UBLCP1, PLCE1, FER, PYROXD1, ANLN, ZNF92, SCFD1, LRRC58, ATP5MF-PTCD1, CEP126, KIF5B, PSIP1, SLTM, DDX60, ZNF823, TNFAIP8, CTAGE4, TRIP11, TRIM59, SELENOP, ZNG1B, ZNF613, ZCCHC10, SP3, REV3L, ATRX, TTN, AKAP9, OGFRL1, RIF1, MCOLN3, ZNF26, GSDMB, HMGB2, ABCA10, SCOC, GOLGA6L4, PPIL4, SMC5, PIK3C2A, LGSN, BRCA2, AK6, NOL8, ZNF354A, SENP7, ESR1, SMARCA1, MYH3, IFIH1, NEMF, CEBPZ, CFAP210, AKT3, ZUP1, TWF1, PZP, ZNF182, SAP30, DNAAF4, CEP295, HAT1, SHLD3, ALKBH8, ZNF761, DZIP3, ZCWPW2, CWC22, KNL1, ACTR6, EIF3E, PIGK, RMI1, CDK1, TBC1D32, MPHOSPH8, CCDC15, TNFRSF13C, THOC2, FAM227B, PYGO1, TNFSF10, RUFY2, GALNT13, TARS3, ORC3, ZNF564, CFAP44, ARHGAP29, LUM, GULP1, CHURC1-FNTB, NUF2, USP49, GOLGA8A, CASD1, GCC2, PNISR, CARNMT1, APC, EIF5B, ZNF292, BBOF1, HECTD2, NPIPB12, ITGB3BP, TBK1, LIG4, IFI44, ASPM, ZFP30, UFL1, FANCB, ZNF566, PMS1, LCA5, VBP1, ARID4A, BTBD8, MYSM1, UPF2, BDP1, PCF11, SMIM30, TEX9, RPGR, CCDC18, TMF1, IFT88, TBC1D3B, RPAP3, BCLAF3, NT5C3A, CFH, STC1, THAP1, FAM229A, CIBAR1, YES1, LACC1, C3orf80, NKAP, TMEM106B, TIGD7, SNX16, LCORL, COPS2, GOLGB1, WDHD1, THUMPD2, SRBD1, EMC2, ANKRD36B, PRPF40A, CNTRL, CCPG1, IL7, NADK2, KPNA5, NRIP1, PNN, RASSF9, CATSPER2, NEK7, CUL5, EXOC5, NRG4, NPIPB11, CCDC77, ZNF23, LEPR, NPR3, IFT81, DDR2, PNRC2, SLC35A3, AGAP6, RWDD3, MARCHF1, SLF1, IFT80, PABPC4L, CENPU, CBX3, USO1, SAMD9, FGFR1OP2, TRIM23, VGLL3, SFR1, RPL36A-HNRNPH2, NUDT12, ZNF441, C2orf76, HLTF, SGMS2, ZNF233, SGCE, TANK, ABCA5, SH3YL1, ANKRD29, N4BP2, MBNL2, PHF20L1, PHIP, ZNF431, SLC35A1, CLIP1, DTWD1, SSB, MIS18BP1, SLFN12L, CCDC66, EID3, DDIAS, SMC6, ZNF234, SLK, ANGPT1, SLC41A2, ANKRD26, ANKRD18B, CNTLN, HMGN5, FAM169A, GOLGA8K, BLZF1, ZNF267, NFYB, SPATA17, DCUN1D4, ACER3, NEK1, ZNF514, CEP19, SYNJ2BP-COX16, ZBTB20, USP16, ZNF782, ZNF644, MAB21L3, CCDC138, DNTTIP2, XRCC4, C6orf120, EEA1, IGFL4, MAP2, USP15, RRP15, HMGB1, ZNF721, CCDC150, ZRANB3, ZNG1F, THAP9, SUCO, DCPH1, ZNF33A, CLEC2B, PCMTD1, PLEKHH2, THAP5, ATF1, NPHP1, RSRC1, TOP2B, ZNF180, MIPOL1, DPM1, C21orf91, GKAP1, ZNF571, ZNF28, MATR3, SGO2, CEP290, TRMT10C, MORC3, SKIC3, RBAK, CEP63, DEMA1, ZNF300, VAMP4, TMEM238, ZNF283, ESCO1, DYNLT3, DLGAP5, PAXBP1

Column: 41598_2024_53422_MOESM5_ESM.xls-RNA-seq-Unnamed_17
Genes (215): KIF3A, SNX16, THOC1, ANGPT1, DCPH1, FGF2, GOLGA4, CEP19, HMGB2, MASP2, LIN9, NRIP1, TTN, P2RY11, SP3, CENPE, DTWD1, CEP85, ANXA1, PNN, CCDC174, PLK4, CASD1, PPP4R2, DEK, ZCWPW2, SUZ12, EFCAB7, SH3YL1, ABCA5, ANLN, TTLL7, NEK7, CCNE1, TMF1, SLK, CIITA, NSRP1, SIK1, IFT88, HSPA13, SGK3, ABCA10, WDR89, EEA1, TMEM126A, CHD1, RAD50, PRIMPOL, KRR1, PDCD10, KIF15, SENP7, STRBP, MANEA, CNTRL, MED7, AKT1, ZNF638, PHF20, CNTLN, CBS, HTD2, TANK, HTATSF1, ARID4B, PRP4K, CEP120, NPHP1, TMEM106B, RPF2, SLC4A8, CWC22, NRG4, THAP2, HMGB1, DZIP3, ROCK1, SCOC, NSA2, CHD9, EPGN, IFT74, SVIP, CEP162, ZHX1, ING2, LIPT1, MPHOSPH10, TBC1D15, THOC2, ERVW-1, CLGN, VAMP4, TBK1, CYP3A5, BORA, PFDN4, ISL1, ZEB1, HECTD2, SMC5, CENPC, CCDC77, PZP, UFM1, RPGRIP1L, ATRX, TOP2A, RPGR, RIF1, IFT81, MAP2, RAB23, PIGK, CENPK, UFL1, THAP9, PNRC2, GOLGB1, ZBTB41, CENPQ, RPAP3, PYROXD1, SMC2, DHX29, RPAP2, COMMD8, HOOK1, VPS50, ISM1, LCA5, CENPF, HMGN5, GCA, CARNMT1, ARL5A, U2SURP, DNAJB4, IL7, NIN, ATF1, SLTM, BCLAF1, ECHDC1, CUL5, KIF14, RSF1, XRCC4, MORC1, ANKRD26, ING3, DNAJC2, LUM, MNAT1, PAXBP1, CATSPER2, SNX4, KTN1, SPOP, SMC6, TRIM59, DDX60, NPR3, LXN, RB1CC1, LARP7, SGO2, PPIL4, NEDD1, RECQL, NSUN6, TRIP11, KCNMB2, N4BP2, NOP58, PMS1, USP15, CLEC2B, EIF5B, UBE2V1, UBLCP1, MYSM1, YAF2, CCDC15, OFD1, IFT80, GSDMB, POLK, ECM2, ELK3, APC, SMC4, GPRC5D, DNAJB14, CD2AP, ZNF644, CEP55, SAP30, PCM1, TBCE, TBC1D3, PTCD1, ORC3, MATR3, FANCB, JMJD1C, YES1, NT5C3A, HOXA9, GCC2, DNAJC25, CWC27, FAM111B, DPM1
